Gene lists read by software from the paper's tables and supplementary files (Rummagene). Names were converted to human gene symbols, whatever the organism studied; row order is not kept.

Genes (10): ATP5PF, F8, F5, F11, F10, F7, F12, F9, F3, F2
Column: main.nxml--Formulation
Caption: **Table 3**  Summary of the evaluation results for rTG-containing SEDS formulationsSpanF1F2F3F4F5F6F7F8F9F10F11F12F13F14

Paper: PMC10520819
